Source: Rummagene, which extracts columns of genes from supplementary tables. Genes are given as human symbols even where the study used another organism, and not in the table's order.

Genes (12): SGSM1 MMP11 DGCR8 ARVCF GGT5 CRYBA4 DGCR2 CABIN1 GGT1 ZNF74 COMT TBX1
Column: 1755-8794-4-1.nxml--Gene_Name
Caption: Furthermore, we examined the expression of the genes in the **2**  Mean relative expression of genes1 on 22q11.2COMTDGCR2CRYBA4ZNF74FLJ36561CABIN1ARVCFFLJ14360RUTBC2GGTLA1DGCR8GGT1MMP11TBX1

Genes (21): NOTCH2 PSEN2 MAML2 NCSTN SGCG NOTCH1 NOTCH3 MAML1 MAML3 JAG1 LFNG HES5 RFNG NOTCH4 DLL4 DTX4 PSEN1 DTX3 DTX2 NUMB CSHL1
Column: 1755-8794-4-1-S6.XLSX-NOTCH_pathway_RV-Supplementary_Table_4_Fold_change_log_values_for_probes_of_the_NOTCH_pathway
Caption: increased expression relative to the median of the controls and Additional files 5 and **6**  Additional file 6Table S4. List of genes in the Notch pathway with fold change in TOF relative to controls. Complete list of genes from the Notch pathway and the fold change in the right ventricle from subjects with TOF relative to control subjects  Click here for file

Genes (93): RARA SOX9 ILK PPP2R5C CSNK2A1 APC2 SOX17 TCF3 WNT11 WNT2 GSK3B KREMEN1 DVL3 PTPA MYC UBB SOX6 TGFBR1 CDH1 MAP4K1 LRP5 RARG TGFB2 CSNK2A2 WNT2B PPP2R5E WNT7B LRP6 SMO WNT5B SFRP1 SOX12 SOX1 PPP2R2B WNT9A FZD3 PPP2CB NLK FZD1 SOX15 PPP2R5D GSK3A DKK4 SOX10 CDH2 CSNK1D FZD6 KREMEN2 WNT5A PPP2R5A TCF7L1 LEF1 WNT10A SOX11 WNT4 TLE4 TGFBR2 SOX4 FZD8 EP300 SOX7 APC TCEA3 SOX3 TCF4 RARB SOX13 WNT1 WNT8B CSNK1E SOX8 PPP2CA CD44 CSNK1A1 WNT3A UBC TLE1 CREBBP WNT3 PPP2R2A CDH3 TGFBR3 TGFB1I1 AKT1 SFRP5 SOX18 HNF1A CDH5 LRP1 TAB1 AKT3 FZD7 TGFB3
Column: 1755-8794-4-1-S5.XLSX-WNT_pathway_RV-Supplementary_Table_3_Fold_change_log_values_for_probes_of_the_WNT_pathway_in_the_right_ventricle
Caption: red represents increased expression relative to the median of the controls and Additional files **5**  Additional file 5Table S3. List of genes in the WNT pathway with fold change in TOF relative to controls. Complete list of genes from the WNT pathway and the fold change in the right ventricle from subjects with TOF relative to control subjects  Click here for file

Paper: PMC3023653
